Gene lists read by software from the paper's tables and supplementary files (Rummagene). Names were converted to human gene symbols, whatever the organism studied; row order is not kept.

Genes (80): BICD2, ZMAT3, RPS27L, CRKL, PMF1, PLK2, ZDHHC4, KYNU, ECT2, DGCR6, UNC45B, USP42, DTWD1, EDN2, SRSF8, ART1, CDC27, PCIF1, QKI, HSPA4L, PHLDA3, GDF15, MRPL23, GAS7, MAMDC2, KLRG1, POLR2E, MAP4K4, KCNN4, NKRF, ICAM1, PHPT1, VPS37D, TRIAP1, SURF4, CCDC97, RAB31, RPS19, GCC2, AEN, CHID1, ZNF875, BBC3, BTNL9, ATAD1, GPX1, COL23A1, REV3L, ZNF57, USP48, PTK2, PHRF1, CCDC200, CACNB2, RRM2B, SPC25, PPP4R3A, RRAD, SNX16, TRIM22, COBL, FER1L6, ALG12, EPDR1, CDKN1A, DENND2D, YBX3, TMEM14C, BAX, BACE2, PLK3, CAPN2, UBR7, KIF5C, CYTH4, DDB2, ENC1, CTDP1, BTG3, DCP1B
Column: 12859_2016_1250_MOESM3_ESM.xls-case_study2-p53-Unnamed_0

Genes (250): SDC4, ZNF423, CERS5, BORCS8, LAMA3, TTC39A, CYP4F2, RPS19, FAM234B, TMEM253, BBS2, MRPL27, CDKN1A, CCNG1, ACBD4, RRAD, PDXK, PHRF1, SRRD, EBI3, ZBED11, RCL1, TONSL, ZNF385C, SFSWAP, PLXNB2, FOXD4, ASB15, PMF1, GPR87, RABGGTA, RPL4, SHANK2, FBXO22, PPP1R12B, DDB2, GDF15, EDC4, GAS7, SURF4, RANGAP1, PHLDA3, PHKB, PRODH, SLC30A1, HHAT, PLK3, CKS1B, COBL, CYTH1, DUOXA2, SNX5, RIN1, TRIM35, TANC2, GTF2A2, TMEM167A, RNF224, ZMAT3, CRKL, CTXN1, SEC11C, XPO5, NHLH2, RPL39L, RPS27L, FIZ1, SMN2, LOXL4, S100A2, SMIM20, TNFRSF10D, C1orf198, HNRNPUL1, ATXN3, BACE2, TGFBI, BAX, SMN1, PDIA4, REV3L, FAM162A, TMEM39B, SYT8, CYP3A7, RTL8A, CAPN2, ACTA2, AKR1B15, DENND2D, ZNF57, PLXNB1, ZNF79, ASCL3, ATAD1, PTK2, SLC25A33, NDUFAF8, RNASE7, TTLL2, LSM3, DHRS3, HSPA4L, ALDH1A3, KCNJ12, NOC3L, GCC2, PCNP, DHRS2, SMTNL2, DTWD1, RD3, DMTN, WFS1, SUGT1, IZUMO4, PLK2, RNF38, ZNF808, ALCAM, DEAF1, SERPINB5, TRIAP1, YBX3, INHBE, ADCK2, CD4, MUC2, SNTA1, RGPD4, TRIP6, GRB10, GPX1, MAP4K4, UBR7, APOD, PAPOLG, MAST3, IL21R, ENC1, RRM2B, PSTPIP2, ICAM1, EXOC5, BCAS3, ADRB2, CRPPA, GADD45A, TSPEAR, SNX16, GTPBP3, SLC2A6, CMBL, DUSP8, AEN, NFX1, SFXN2, CDC42BPG, NOM1, PGF, RCC2, AKAP10, SFN, GGCT, HEPHL1, CACNB2, KDM4B, CHTOP, RPLP2, RASA3, PHF20, NEURL1B, ECT2, TRIM37, CTNNBIP1, MPP7, KCNN4, IFNAR1, DCP1B, BTG3, ARSG, IZUMO1R, LIN7A, MDM4, UNC45B, AK3, SRSF8, ADAM21, GPHN, CDC27, EMILIN2, FER1L6, ZBTB7B, NTPCR, KIF2A, TIMM21, DNAJB2, CIC, INPP4A, LMTK2, PHACTR4, TP53INP1, NT5M, KLRG1, EID1, TET2, GSK3B, F2R, PLXDC1, MDM2, USP42, CCNY, CHST6, FOSL1, TRIM38, MYO3B, TAC3, TLR3, PHPT1, PPP4R3A, ANP32D, BBC3, ZNF33B, CCDC200, TRIM55, DGCR6, GPAT2, ZC3H12D, TMEM14C, NMT1, SLC12A4, DCAF17, RFX1, MTA2, ANKRD18A, BTNL9, GRAMD4, CYP4F3, EIF3D, COL23A1, TRIM22, EDN2, GNA13, ART1, MAP3K1, POLR3GL, HMGCL, MAMDC2, KIF5C, SCNN1D
Column: 12859_2016_1250_MOESM3_ESM.xls-case_study2-p53-Unnamed_1

Genes (210): EID1, CERS5, CYTH1, TMEM14C, TRIM38, XPO5, POLR3GL, SEC11C, BTG3, TGFBI, TRIP6, RTL8A, KIF2A, SFSWAP, RD3, DMTN, DCAF17, GRB10, ART1, RPL39L, TET2, AK3, BAX, ATAD1, SUGT1, SNTA1, RRAD, MAP4K4, ALDH1A3, EMILIN2, RGPD4, LIN7A, TTLL2, TRIM55, UBR7, ZNF79, SDC4, INPP4A, GPR87, DHRS3, BCAS3, MTA2, FOSL1, KIF5C, RRM2B, CMBL, CYP3A7, FAM162A, ACTA2, GRAMD4, PSTPIP2, NHLH2, ADCK2, DDB2, DEAF1, IZUMO1R, LOXL4, DTWD1, FIZ1, ZMAT3, PHLDA3, GGCT, CACNB2, KLRG1, AEN, FOXD4, TMEM253, S100A2, TRIM22, GCC2, CHST6, AKAP10, NT5M, BACE2, IL21R, GPAT2, ZC3H12D, GPHN, TRIM37, MAP3K1, PLXNB2, PRODH, ATXN3, RASA3, MRPL27, TNFRSF10D, SCNN1D, CHTOP, SRSF8, PHRF1, EDN2, YBX3, CYP4F3, TTC39A, TSPEAR, NEURL1B, HMGCL, SMN2, EDC4, RCC2, LMTK2, NOM1, SMIM20, DHRS2, TANC2, RPS19, TMEM167A, GADD45A, CAPN2, NTPCR, ADRB2, CDC42BPG, KCNJ12, SURF4, CD4, CDC27, IZUMO4, UNC45B, TAC3, TLR3, MDM2, CKS1B, DUOXA2, CCNY, RANGAP1, BBC3, EBI3, ASCL3, SRRD, PHACTR4, ECT2, DCP1B, TP53INP1, RFX1, CCNG1, PDXK, CTNNBIP1, ANP32D, HHAT, PDIA4, PPP4R3A, SFN, NFX1, MDM4, EIF3D, SLC2A6, GDF15, PPP1R12B, CRPPA, PLXDC1, AKR1B15, SLC30A1, SLC12A4, DUSP8, GTPBP3, ALCAM, RABGGTA, KDM4B, TONSL, PLXNB1, BTNL9, ZNF57, GNA13, GTF2A2, PGF, ZNF33B, NMT1, NOC3L, PHPT1, SLC25A33, PTK2, KCNN4, HSPA4L, TRIM35, EXOC5, ICAM1, BBS2, ZBTB7B, ENC1, TIMM21, DNAJB2, SERPINB5, WFS1, CCDC200, IFNAR1, REV3L, SMN1, PHF20, ADAM21, LAMA3, ZNF423, PLK2, CTXN1, LSM3, F2R, GAS7, RCL1, TRIAP1, RPL4, RPLP2, PLK3, SHANK2, CDKN1A, FER1L6, CYP4F2, GPX1, MUC2, ACBD4, HNRNPUL1, FBXO22
Column: 12859_2016_1250_MOESM7_ESM.xls-mapped_ids-input_genesymbols

Genes (69): FER1L6, GAS7, PTK2, USP48, ENC1, BTG3, KLRG1, AEN, RPS19, POLR2E, VPS37D, HSPA4L, ART1, MAP4K4, CACNB2, DCP1B, ZDHHC4, NKRF, GDF15, SPC25, PHRF1, ECT2, MRPL23, ZMAT3, CCDC200, UBR7, ATAD1, RRM2B, EPDR1, CYTH4, BICD2, TRIAP1, BTNL9, PCIF1, KIF5C, PPP4R3A, PLK3, KYNU, PLK2, SURF4, CDC27, GPX1, CDKN1A, GCC2, RAB31, ALG12, ZNF57, PHPT1, TRIM22, BBC3, CHID1, KCNN4, CAPN2, YBX3, PHLDA3, UNC45B, EDN2, SRSF8, BACE2, DDB2, QKI, BAX, RRAD, TMEM14C, ZNF875, DTWD1, CTDP1, ICAM1, REV3L
Column: 12859_2016_1250_MOESM6_ESM.xls-mapped_ids-input_genesymbols

Genes (2291): DUSP22, TRAF1, DNAJC3, PRDM4, NIPAL3, RARA, MFSD12, PSMC1, NTHL1, INO80E, ARID5A, ARHGAP20, NUDT18, ARHGEF9, SLC11A2, MZF1, TRIAP1, PPBP, HECA, SMG9, LHPP, MNDA, DUS3L, ATF6B, ATXN2, SCPEP1, BBS1, RNF130, JAK2, HMOX1, TXNDC11, KCNN4, FKBP15, ZNF639, BCAS2, HEMK2, PNPLA7, BRAF, MYC, AEBP1, PEG10, ZNF737, SLC2A3, STK17B, BTK, BLNK, NQO2, PAK2, MEN1, RIGI, POLB, PTER, UCKL1, RWDD1, METTL15, PDIA4, LARS1, TPGS2, STRBP, SEMA4D, VAMP1, GLS2, MAP7D1, NRIP1, GPR15, SLC35E3, FMO4, AP1S1, RASSF5, RGPD8, TFDP1, CTSD, KAT6A, SOBP, SKI, MTG2, TRAF3IP3, BMAL1, CYLD, ZNF33B, BCKDHB, RPE, TMSB4Y, PEPD, CNPPD1, PAQR8, CD5, RPLP2, CREB3L4, ITPA, WDR77, BCAP31, FADS3, BUD31, STRN3, TNFRSF1A, POMP, GTF2F1, LENG8, SERPINI1, PTGS1, RGS16, TFB1M, RGPD2, USP38, TMEM38B, TTC21A, AHR, BTLA, EML2, UBASH3B, PTPN9, WHRN, NMD3, NFE2L1, DCTN6, MAT2B, ALDH3A2, NUCB1, FNDC3A, POT1, MAGED2, EGR1, MTSS1, HSDL2, ABRACL, SPINT1, RCN2, INPP5F, ECHDC1, PIP4K2C, FCRL3, TFEC, ELP6, CFAP97, MNMIP1, MSH2, TIA1, PTPRE, RNF4, ELMOD3, CCM2, LCP2, DSTN, PIM1, GALNT1, P2RX1, CDK2AP2, PNO1, AMIGO2, EEF1A1, MAP9, GNLY, CEBPG, RBL1, BTBD1, RBBP8, TOMM20, TRIO, BRPF1, ZNF260, CEMP1, MIB1, SMC3, GYS1, AAAS, ARL4C, CTDSPL2, SLC61A1, ANKRD46, SS18L1, DACT1, PDSS2, CYB561A3, KSR1, SMAGP, FOXM1, MBNL3, LTA, SLC18B1, CTPS1, ENTPD5, UQCC2, TRIM39-RPP21, SLC9A7, CHMP4B, NPFF, UQCRFS1, NFKBIE, PIGH, ATG4C, GPR65, UNG, DERA, SLC15A4, ZNF248, PRDM8, PRPF4, BEST1, ZFP90, PLAA, RHOA, PXN, ALKBH5, NCK2, IER2, GPATCH3, ZFAND6, B3GNT7, CMTM6, SGK1, PSD4, DBF4, RTL8C, IFI16, ARL4A, PNPLA8, XYLT1, PITPNM2, RNF13, XKRX, SAT1, MRTFB, ENTR1, CCNY, TLN1, SUPV3L1, NINJ1, ZC3H12A, UFD1, ABCA9, ATRN, ZNF284, NFYA, P2RX7, DNAJA3, PRIM1, TANC2, ALDH18A1, RAB1A, CA13, RRP12, ZNF559, NT5DC1, WDR45B, ABCF1, SREBF2, RPS19, GAPDHS, PNOC, CLEC4C, FAM111B, YME1L1, ARID5B, SGPP1, APBB1IP, GGNBP2, BNIP1, GABPB2, PTPRS, KDM6A, ORAI1, DAD1, CHIC2, SLC29A3, BKGD, PPP1R15B, IL17RB, SLC12A7, RPL18, ADD2, ZFYVE21, ZNF17, TTC14, NADK, HIF1A, DEGS1, METTL4, IFNLR1, NIPBL, COQ4, APLP2, RPSA, NXT1, DCAF7, STK38L, HEXA, UBE2D3, STAU1, PRELID3B, ZHX2, YWHAH, AMD1, HINT3, NRDC, GNE, AGPAT5, RORA, FLCN, RMND5B, RRBP1, STMN1, RPL36, ILF2, PIK3AP1, CAMK2A, COL9A3, RECQL5, CSGALNACT1, MAP4K4, VPS18, WDR48, LRRC8D, RSL24D1, COL9A2, S100A9, SS18L2, RPS25, KPNA2, AKIRIN1, PLEKHB1, TTC28, PDGFD, CHSY1, CDC14A, RICTOR, TASOR, ARHGAP44, CEP104, ZNF445, ATF1, PPP3CB, CDK10, RSRP1, MYO1E, SLC26A2, AMDHD2, INTS3, OSTF1, BTN3A3, HOMER2, THNSL2, TACC1, HYI, BRD8, IL2RB, APOBEC3D, SIVA1, POU2AF1, FAM168B, HMGCR, NUDT9, YTHDC1, RPL12, TRIM66, OAZ1, NFKB1, CMTM3, EIF1B, RBM12B, ZFYVE16, RPL39, G6PD, MAPK8IP1, CHD4, LAMC1, ITPRID2, BCL3, KANSL1L, BCL2A1, ACAP3, TMBIM4, NFKBIA, EIF2AK3, MMS19, TP53BP2, CORO7, HCK, TBC1D1, FCER2, ATL2, RAB7A, SMIM8, DTX4, PIGT, TRIB2, TSPAN13, TEAD2, ITGA4, ZBTB38, MED4, PSMC2, TYSND1, BLTP3B, MTFR1L, PHLPP2, TOR2A, SEPTIN9, ZNF711, SFMBT1, SLC2A11, PDE4DIP, SPATS2L, COQ7, STRN4, TRA2A, SIGMAR1, STX5, IFNAR2, RPS5, SNRPF, NAA50, PER2, KLF2, PSMB9, AHCTF1, KCMF1, MCUB, CLNK, PIK3C2B, SKAP1, ZBTB39, AKAP19, METTL25B, CRIP3, CDH24, UBXN4, DMAC2L, DHX15, NOL10, RENBP, CRTC2, PLA2G15, RPRD1A, UBE2L6, SELPLG, TADA2A, CAPRIN2, DNPH1, TIMELESS, OAZ2, IL15, VASH1, TAOK1, UBA52, ID3, NOP2, UBC, LUC7L3, CREBZF, SLC9A6, WDR18, AGBL2, PLA2G6, MREG, DPAGT1, NFATC3, PPIF, LYRM7, TOB2, NR1H2, ORC2, CLCN4, LUZP1, UTY, C4orf46, TMEM11, GABPB1, IL2RG, ASXL2, RALGPS2, TAF4B, ABI2, SWI5, ZFP14, GDI2, ARHGAP9, MKS1, TCTN1, EMC8, ITGAX, PHLPP1, EXOSC5, CREG1, ZNF181, NLK, CHI3L2, SCCPDH, PRMT2, NDRG1, METTL3, RAPGEF3, PURA, NME6, RPL37A, ITGB3BP, RPL10, MCM3, MYBPC2, SCAND1, TRMT2B, CD9, TKFC, HSD17B8, WDFY2, AGAP5, GALNS, BTF3, NAGK, GNA13, RGS2, BCAS4, INTS7, CNOT6, ABCB7, GHDC, NT5E, ADIRF, HSD17B7, CST7, PHYKPL, NUP155, DEGS2, PPP2CA, CCL4, RPL28, CTNNA1, TRAM1, LCK, TRIM13, TFAP4, ZFP3, ZMYND11, CEACAM21, MKKS, ANAPC4, ZBTB10, SORBS3, BRI3, DDX39A, PTPRO, ECHS1, SUPT5H, EDEM3, VNN2, FCER1G, CTDSP1, CHUK, CPNE5, TXLNB, MARCHF1, DYNLT3, KLHL15, SLC25A3, RBM38, BICD2, ZNF107, NET1, SART1, COG4, TMEM234, LILRB2, CDIP1, RYBP, IL10RA, CAD, ODC1, PIM3, AAGAB, LCLAT1, DCUN1D1, MKNK2, TRPM7, RSPH4A, PYHIN1, DENND4A, ESRP2, ORC3, RFT1, CCT2, FAM111A, DISP1, NUP43, ARMCX2, NFKBID, RALA, FAM209B, KLF8, SLC2A1, AARS1, CLIP2, SMIM11, TMBIM1, OAS3, H6PD, THRA, VPS45, TRIM44, COPS2, FKBP1A, LRRFIP1, HSPBP1, OGDH, SMAD3, ARHGEF10L, MASTL, CYBRD1, USP14, DIS3, ZNF91, CHM, LMNA, ZNF589, POLR2E, TRIM5, DLST, DGKG, SNAPIN, ABCB4, SLC38A10, FAM217B, FYTTD1, SPN, RPL23A, RTCB, RPS14, CSNK1G3, SFTPB, ZNF77, REEP3, DSE, RPGR, RSBN1, NDE1, SH3GL1, DIP2A, SELP, CYP4V2, SYNE2, ATXN10, EZR, RPS11, JAM3, FAF2, ARPC1B, DCAF11, RUNX3, RNASEH2A, BMPR2, CD44, DGKA, SCRN2, LEAP2, CSNK1D, OCEL1, EML4, RPL3, CYCS, IFT80, AIDA, KDM5A, MAD2L1BP, MPV17, TMEM14A, TSPAN32, HERC1, SNW1, C1QBP, SPART, SHOC2, ZNF540, FKBP3, PKIA, PHEX, MRPS14, PHF6, DECR1, RPL35A, XPNPEP1, TMED7, KCNJ14, ZNF397, CARS2, IRF1, TAF4, ARHGEF12, SFXN4, NAA30, ICAM1, PTPRJ, GORAB, PCMTD2, ZNF224, WTAP, ZFP69, DDX54, RND1, RTRAF, NGDN, OTUB1, SEC22C, SH3GLB2, POP5, NIPAL2, KYAT1, WBP11, ARPC5L, CASD1, PSMD11, ZNF385A, CD1D, CSRNP2, GATAD1, ZNF318, NDUFAF1, CEP135, ARID3B, RPL8, CENPO, SIK1, ZNF347, TBCE, NFATC2, SYNJ2BP, RAC2, TGFBR1, GMPPA, IVD, PHKG1, IL6ST, STAT3, BASP1, ATG5, WDR43, ARHGAP24, SPIN3, CSTF3, RPL36A, SLC35B3, PTPRK, SLC66A3, CHD2, GBA1, MOB3A, RBM4B, STAU2, UAP1, EAF2, ARL8B, RPLP0, BCL2, RHBDD2, RAD50, DHX16, ITGA3, CDC123, FBRS, POLG2, ERCC1, SCIMP, CFL2, BCL2L13, ATPSCKMT, DEXI, LRRC40, RASGRP3, DDX19B, GRK5, STAMBP, N4BP3, QPCTL, ADAMTS6, CDK14, AIM2, NUP58, MAT2A, C11orf24, FMNL3, PABIR2, ABRAXAS2, KIAA2013, RIPOR2, ECH1, RLF, BATF, SLC48A1, IP6K1, MMP17, ZNF37A, GLCCI1, STYXL1, PAAF1, ZUP1, TRIM56, TOMM7, EIF1AY, GOSR2, ITGB1, FAM216A, IMMP2L, MRPL47, PSMB2, ZNF81, KCNH2, SYT17, FAM78A, FLOT2, RASGEF1B, GSDMB, ANXA5, OXSM, MAPKAP1, NCKIPSD, SERINC5, CEP68, MTERF2, WAC, MTAP, EZH2, N4BP2L2, H2BC5, TMEM107, MFSD8, KSR2, TOMM22, ENOX2, METAP2, PLEKHB2, DERL1, RPL27, TSTD1, TRMT1L, SQOR, KLF7, RAB14, ZNF69, TRAF4, SNED1, PMS1, FEM1C, SUMO1, ARHGAP35, MAP1S, TCF4, RIC8B, ARPC2, TTC7A, CPSF1, COPG2, ROCK2, PRKCB, CFAP45, EPHA4, UGP2, ITPKC, FHIP2A, LSP1, POLR3K, BRD10, EIF5A, MARCHF5, SLC23A2, SELL, H2AC6, IGFLR1, GORASP1, CBFA2T3, EPS15L1, SLC5A6, TSPOAP1, PJA2, RARG, RBM15, RPL29, DMD, BTNL2, TRAPPC2L, MCM8, CDC5L, SEMA4B, TTC12, SGPP2, SERF2, DPEP2, FBXO3, INTS1, ZNF101, TOX2, URB2, MAGOH, VIPAS39, FCGR2B, CCDC88A, SLC16A5, TRAPPC6B, ABCC5, IL16, SH2B3, GTPBP1, PDK2, CYB561, TBCK, DDX3X, TMEM181, CREB3L2, ARL10, VMP1, ZMYM1, UNKL, CBLL1, ATAT1, CDK8, GYPC, ZNF302, AKR7A2, ZFPM1, RNASEL, HSPBAP1, TC2N, NMRAL1, TCF19, PPM1J, ZNF141, CD200, SIPA1, AGPAT3, CNOT8, CCT7, MOB4, ANXA1, HLA-DRB5, IL6R, SELENOW, IFI35, SASH3, PPIL4, RBM27, HIPK1, ZNF383, IRF2, NSMCE1, ZNF326, ATG3, OGT, ZNF763, WWC3, BCL2L1, IFITM2, VPS72, GRWD1, MEA1, LGMN, PPM1M, STAT6, RIPK2, JOSD1, ROR1, SH3BP5, YBX3, VIPR1, SLC25A19, NUDT5, ZNF606, ZKSCAN1, IL24, SRPRA, IL6, ANGEL1, GTF3C4, ALAD, TFE3, BSG, LRRC24, ILKAP, AGFG1, MTA2, GPM6A, SNX9, PCBD1, RASSF2, NOP58, RNF167, TLK2, TMEM183A, MMD, ZNF33A, RPS6KA1, AKR1A1, SLC35E2B, CNTNAP1, NOB1, MPHOSPH8, SKIL, ZNF266, BICD1, CR1, SH2D3C, RSU1, KDM2A, PRDM15, OAS1, TMEM63B, UBTD2, CDV3, APEH, SPRY2, PDZD11, GMEB2, PAG1, FCGR3A, SETD7, SFXN3, CHST2, RXRA, HES1, TCAF2, PI4K2A, TRIM68, ZNF496, GNPTG, MAVS, ORAI3, ZNF80, PRPSAP1, CRIP2, SPG21, LRATD2, VPS36, CABLES1, SLC6A16, P2RY14, CPNE1, ZNF354B, POMGNT2, PIGA, ATP2B1, CCNK, SECTM1, PPP6R2, PRPF40A, MAPKAPK2, PEA15, PTGR2, ZNF175, LTBP3, RHEX, RPF1, SLCO4A1, ABCC10, ZNF516, CRAMP1, NCAPD2, SLC2A6, COX11, ATP11C, GSTZ1, HAGH, ZC4H2, TNIP2, UNC45A, PFKM, DDX27, RALBP1, GFOD1, SOX5, MUL1, RALGPS1, NEK3, DGUOK, GUK1, ENPP2, OSTM1, ATP6V0D1, HNRNPL, MACO1, SH3BGRL, LUC7L2, CLCC1, GSDMD, JUND, ZNF138, LMO7, PTPN22, DRC9, GNPDA1, KLK2, SLC46A3, LYZ, XRCC5, EBF1, ADAM9, TCL1A, AKTIP, CDK7, SPATA21, BMS1, SMARCAL1, GATD3, QRSL1, CRY2, KBTBD8, RHBDF2, CHIC1, DNAJC5, RMDN1, IKZF1, SPATA2, RITA1, MAP3K2, RBBP6, S100A11, ADCY3, MS4A1, RIOK3, INPP5K, TYROBP, ZNF133, SLC30A1, APOBEC3C, IRF2BPL, MTMR9, PARP14, NAF1, SOX12, GTSF1L, DTX3, C9orf78, SLX4IP, POLL, IFT27, PTPN18, MRI1, PATL1, ABCA5, RNF138, CPAP, RELB, GTF2B, RAD23B, ADIPOR1, ELP3, TFB2M, PHF1, DFFB, USP12, TRAF5, MBOAT7, MTMR12, CASZ1, ILF3, ZYX, LRRC59, WDR11, SLC14A1, ADA2, ZNF831, RPL4, BEND4, HAUS3, SETD1A, CASP6, RHOF, CASK, HSF2, HSPA9, MYO1C, SLC16A1, CLIC4, FMNL1, CRYZL1, FFAR1, HNRNPCL1, FCGRT, MAP3K8, JUP, PARN, ABCD2, M6PR, PGAM2, LTB, DGCR2, NCF2, TAS2R20, B9D2, ZNF140, GZF1, C18orf21, SMYD4, WDR89, CIRSR, ZSWIM7, PRPS2, ING4, PTP4A1, HMG20A, GDPD5, USO1, ANKZF1, ZNF804A, FCRL1, RPS15A, RPS29, TXNRD2, ATF7, ACSL5, DROSHA, TSPAN14, SUPT20H, MZT2B, YOD1, CTLA4, ALOX5AP, SLC35A1, ACCS, FAU, POLH, ATF7IP2, SYF2, CDC42, YTHDF1, USP9X, CRY1, SBDS, IL18BP, SNX18, AGFG2, KLHL27, GPD1L, KPNA3, FBXL4, PRR12, RRAGB, FBH1, EPB41, IGF1R, TGFB1, ADRB2, CD55, FOSB, HNRNPM, DUS2, TRIM25, ZEB1, DARS2, ABAT, RCN3, APOBEC3F, ITPRIP, PDCD1, RNF170, RPL21, ZFP64, PMEPA1, KRAS, TXNDC15, ZDHHC8, SMYD2, PLD4, MATR3, RHOC, ABLIM1, RALGDS, CA14, STAT1, ID1, TMEM63A, ABHD13, UGDH, AMFR, LRRN2, TMEM79, RPS10, SGK3, KRIT1, JCHAIN, ZDHHC16, MRPL27, MAPRE2, CDK17, UBE2A, SLC16A3, C12orf75, TAPBPL, ALDH5A1, METTL8, JAZF1, CLNS1A, EIF1AD, SF3B5, SUB1, RAB18, DLGAP4, TET3, PIK3R5, BANK1, LGALS3BP, APOE, TRIM52, RHOBTB2, ZDHHC13, SLC35A2, AP2A2, P2RX5, TP53I3, BMP6, RP2, MCTS1, TMT1A, TRAF6, AKAP6, SOX4, CARF, ZNF410, TAGLN2, TMEM14C, CSRNP1, IRGQ, HAPLN3, STARD9, TIMP2, CDK4, PRDX1, POU2F2, DBNL, RPL13A, DDX21, ZNF283, RABGGTB, ECI1, GPR155, BAP1, ANXA11, TPM1, ALDH6A1, DDX52, MTPN, HSPA13, EHD3, IL4R, FGL2, LAPTM4A, SPTBN2, SEMA4A, CDCA7L, ADTRP, MED11, HINT2, CWC25, ARL15, ADARB1, KCTD6, RPRD1B, PIK3CA, VPS41, DDX47, MGAT1, NOD2, TRAF3, MBOAT1, CD53, AXIN2, ZSWIM6, NPRL3, FLI1, PIGM, PAX5, CGRRF1, NBR1, PARP11, LONRF3, C1RL, RDX, MFHAS1, ZBTB11, YIPF4, SOAT1, SLBP, BACC1, ANKMY2, OSGEPL1, DDIT4, HENMT1, ZNF281, CYP51A1, OGG1, VAT1, PDCD6IP, CD70, XAB2, SMAD7, ADCY7, TCHP, BZW1, PHF19, SP140, RPS6KA6, PSTPIP1, PPFIBP2, ETF1, RPL38, ACAA2, FAM169A, CPT1A, DHFR, ARHGDIB, KCNA3, C1QTNF6, PLEKHG2, ATP6V1C1, TICAM1, CEP162, PARP8, PRF1, ESYT1, HCST, ST3GAL5, PARP3, TNNI3K, RPS28, LARGE1, RAD51D, TRMT10B, DYNLL1, CRYGS, ATXN1L, DHX8, CNTF, IQSEC1, PFDN2, SH3BP2, SUV39H1, ARL4D, PGPEP1, BET1L, UPF3A, FANCL, PDRG1, RPS7, RESF1, KCNC3, KDM5D, CCDC50, PHF20, BEX2, ARFIP1, PLAG1, TFCP2, TPP1, RHOG, TMEM126B, PIGK, GCDH, SNAPC3, KLC2, TAF13, PLCG1, ZNF253, EVI2A, DNAJC24, RASA1, CUL4B, SETDB2, NECAP1, SUCO, HBS1L, ST3GAL1, CACNB2, ANAPC16, RPLP1, C2orf68, KLF3, GOPC, EMC7, TMEM170A, CHPT1, HEATR5A, ARL11, EPB41L2, EXOC7, DOCK10, RNPC3, LACTB, SLC25A11, RELA, ENDOU, MTF1, MCL1, CD72, PIGN, GPR183, SMAD2, IL21R, ESS2, HNRNPA0, MSI2, RPL11, ZNF135, GTF2A1, SPAST, PTPN6, CHEK1, GATM, CNIH2, PHTF1, LY75, ABR, HK2, SPG11, LPAR5, HERPUD1, CCDC47, NDUFV2, RANGAP1, CIB1, PRKACB, ATG16L1, NR1D2, CTSH, PARM1, PSME4, ING5, RPL31, GTPBP4, ABCB10, ARAP1, KLHL6, ST8SIA4, CENPT, CEBPZ, CNOT12, SEPTIN6, AGPAT1, LNPEP, CCL3, CNTNAP2, STAP1, BYSL, DHX9, FTH1, INKA1, GDF7, UHMK1, UBXN1, KNTC1, BTG3, FARSA, FKTN, HSP90AA1, TUBB6, IFNGR1, RPS16, MPI, RPL35, SLK, CERKL, SNX10, MRPS18C, STMN3, NEK8, RNFT1, RRAGC, ZNF177, CLCF1, CRTC1, PHACTR1, NDUFAF4, TCEAL1, MRPL24, FCRL2, AMY2B, CORO1B, HLA-C, MAGT1, BRI3BP, PCBD2, DUSP8, PAK6, DOK2, PLXNC1, UBE3B, COQ9, SIRT5, STX8, PIP4K2B, PFN2, PRKAR2A, KPNA1, FBXO7, TIMM9, RASGRF1, HMGCL, POLI, AKAP8, SPIB, THYN1, BHLHE41, MYBL1, RPL14, TNFAIP3, ARID4B, DNMBP, LARP4B, RIOK1, TAPBP, IFFO1, PATL2, CCL5, AP1G2, IER5, MAN1A1, ATF4, SDHAF4, CFAP20, FRY, CBR4, PDIA6, EDC3, EIF1, IFRD1, ARMC6, ZDHHC14, PUM1, TBCEL, AMIGO3, MAP2, LRCH4, IGFBP4, HNRNPLL, AP1AR, EBI3, GMPPB, ABRAXAS1, KCNJ11, CTSZ, UCP2, KYAT3, SNRPD1, CHST15, PCK2, FGD3, ARIH1, DBF4B, PER1, PPP6C, ZNF780B, PDE6D, NR4A2, NIPSNAP3B, LDLRAP1, CAMLG, HPCAL1, SMUG1, UGCG, YWHAE, PREB, TBPL1, KPNA6, CDCA4, RFC5, TNFRSF1B, HMGCS1, WNT10A, NELFB, SELENOH, RPS21, FBXW8, RCSD1, ARPC5, MED6, SYK, SCAF8, NRGN, PLXND1, SUV39H2, HMGN3, KLHDC1, KDM6B, RPS18, MTMR14, HMGA1, TFG, JMJD1C, LONRF1, LAX1, FILIP1L, PITPNC1, GLMP, CDKL1, NOSIP, WDR26, ATP6V1F, HIBADH, MRPS27, ZNF638, SAMD8, ZFP28, ELP4, ZNF345, USP10, GPT2, ZNF83, ACOT8, LEF1, TMEM165, USP9Y, PRKX, TOMM34, ACTG1, HVCN1, HS2ST1, ATXN1, CEACAM1, HLA-DQA1, APH1B, C1GALT1C1, SUCLG2, UNC119, FUCA2, ADHFE1, TSPAN33, NOAZFP, NFKBIB, ACYP1, MARCHF8, ENTPD1, UTP4, SKAP2, NUP98, ABCA6, ARSI, IKBKB, FKBP5, SLC35D2, NFE2L3, TTN, HSD17B4, TBCD, S100A4, GM2A, XRCC6, CDC7, TRIM39, SLC25A33, NUP153, XAF1, TRABD2A, CD6, GUCD1, VN1R1, EEA1, TOR3A, TRIM26, GOLGA3, HS3ST1, CDC16, STS, RB1, IRAK4, NSUN6, ZSCAN30, HIRA, NFKB2, WIPF2, STRAP, USP3, PCNA, CGAS, STAT2, ZC3H15, DNASE1, ANXA6, ZDHHC2, FIG4, SLC25A28, TBK1, CYBB, CDIPT, YBX1, CKLF, LILRB1, CNOT6L, CBFA2T2, LSM7, DUSP10, SNX1, FOXP4, KHNYN, ANXA7, MCOLN2, RIPK3, CMTM7, PRRC2C, CELSR1, SIAE, GZMB, EMILIN2, ATP5F1B, MPHOSPH6, GORASP2, CAPN3, KLF6, TMEM230, ZNF451, SOCS3, GTF2H4, CRIP1, ZCCHC7, CTRL, NOP53, IDI1, LRRN1, RSL1D1, MAK, KHDRBS2, JMY, ACADSB, EAPP, ATP10D, DHX40, POLR1C, CDK5RAP3, KCTD20, ZNF692, TESC, PPM1A, PLAAT4, APOL2, RAB31, CLSTN1, TMEM167B, BMPR1A, MTNAP1, PPP4R1, AKT3, SLC25A40, MTCL2, PSMG2, NAPEPLD, TCFL5, ARHGEF3, AKAP12, CAMK1, PIGO, ARSD, SLC16A7, NAGA, TREML2, MBNL2, SREK1, PTMA, LFNG, IRAK1, GNS, ZNF154, NR4A3, CNOT9, SMPD4, ARHGDIA, CD27, SDHB, RPS3, DNASE2, SUMF2, DPM1, CLEC2B, LRRK2, COPS3, ZAP70, SCAMP4, SP110, PPP1CB, RANBP2, ATPAF1, ARHGAP42, CIITA, SLC37A1, TP53INP2, AP2M1, KDM5B, HIBCH, ATG4B, DIRAS1, DLL1, LILRB4, ATAD2, ZMIZ1, TCEANC2, RPS13, PHF5A, EIF4EBP1, IGSF3, QSOX1, RPS6KB1, PTMS, ZSCAN18, NCEH1, DHTKD1, SAMD9L, BTN3A2, EFNA4, MLYCD, PPIG, SHMT2, OMA1, CDK6, KLF4, KRCC1, PPP1R15A, HLA-DOB, ADAM28, MBP, DDX20, SGSM1, GBA2, RACGAP1, ZNF691, LILRA4, BACH2, SNU13, CCDC39, CHMP6, C11orf68, ATP11A, PBXIP1, AP1G1, FRA10AC1, HDDC2, AP1M1, NAMPT, MYL9, ZNF322, SLC25A20, IL2RA, ELOA, H4C8, RPA1, PLD3, TMF1, TPT1, BCL2L11, POMGNT1, KLF10, NCAPH2, RPL23, LIAS, HAUS1, DDB2, OSBP, RING1, ATOX1, COA4, RPS2, PARP10, TAMALIN, PRDX2, UBAP1, BNIP2, DDX17, SNTB2, PDXP, PWP1, L3MBTL3, PLCL2, MAP3K7CL, STAG2, HIP1R, ZNF585B, ZDHHC5, ARMC10, COCH, SLC49A4, NPHP3, RAB6A, MCCC1, WDR76, SNRPB, SCD, EPM2A, MYO15B, SLAMF6, PTPN12, KLHL29, NKG7, TECR, CARMIL1, PLEKHM2, ADNP2, LAMTOR5, APBB2, HDDC3, SERPINF1, FNBP4, RPL18A, RHOB, NR4A1, CYTH3, EPHX1, ZFP30, RNF11, SHISAL2A, ZNF382, BIN2, FCRL5, OPA1, RNF7, PDCD6, RPL30, GCLC, GIMAP2, SORD, EIF3H, WBP1L, MAP2K6, CCDC32, EMP3, SAP30BP, CDC42BPB, LTV1, SEMA4F, PPT1, HDHD2, RAB5C, TIMM22, STAT5A, SNIP1, NIPAL4, VCPKMT, ACTR3, FBXO22, PDE4A, ALG13, WSB2, STK17A, PPP4C, TIMM23, FGR, ZNF280D, MTIF3, PARP4, SNRPA1, PIKFYVE, WBP1, HLA-DOA, SDHC, KIF18A, HNRNPA2B1, FMOD, ZNF780A, TES, NINL, ICAM2, SEMA7A, SLC30A6, SNX30, RAD9A, FBXO4, ODF2, CRABP2, PLEK, RB1CC1, PSME3, ACADM, MLLT1, SLA, FLT3, ZNF320, RHEB, IFIH1, SAMD9, PIGG, LBR, TPST2, ZBED5, JMJD6, UBQLN1, WNT3, CLP1, EZH1, ZNF546, SRD5A1, PIP5K1C, ERV3-1, RPL37, DNAJC13, SLC25A17, SHISA5, ARPP19, SLC7A5, TMEM200B, CASS4, CASP10, ZNF117, TIGIT, ZNF622, CAT, MX2, MIER1, FBXL20, MDFIC, KIF20B, COX15, LIPA, ACBD4, HLA-B, AK2, RPS20, ICOSLG, ATG13, TRAK2, EIF4G1, POLE3, RELT, TIMM13, NEIL1, YPEL2, TPI1, TBXA2R, PABPC1L, BACH1, ARHGEF6, GPD2, SLC35H1, CD83, IVNS1ABP, COA3, TCL1B, COX4I1, CD80, SRF, ARFGEF2, GNB4, HHEX, SNRNP35, SMO, GCHFR, ZNF85, SNTA1, ITM2C, ARID4A, PSMC3, ACP6, CDK16, GPBP1, RAB34, IGF2R, CDKN1A, VAPA, GLI4, EVL, CLEC2D, WHAMM, MAPRE1, POLR3GL, NDUFB5, LPIN1, RRN3, SNX20, SUPT3H, SSB, ZMYND8, ARNT, ARFRP1, DR1, LRCH1, ARL8A, YPEL1, NRF1, BPNT1, NEK9, PRNP, LRRC14, WDR91, SREK1IP1, BCL11A, EFHD2, CAMK2D, RNASE6, ZNF92, TPST1, C20orf96, TXLNG, GTF2H1, HEMK1, VSIR, SNX27, VPREB3, CASP7, ZNF41, HPS3, HSPA8, OTUD4, DNAJA1, ARL2BP, STAMBPL1, CD84, LPXN, SUMO3, TAS2R5, ZFP91, NCF1, TNKS2, RAB5IF, RNMT, IFNGR2, DYRK1A, CARD8, TGFBI, BRAP, PRIMPOL, USP36, PPTC7, ASF1A, RIDA, USP39, SAR1A, MRPL9, ANAPC10, ZNF331, CENPC, TAS2R14, HSDL1, DNAJC2, NDUFAF5, PPOX, FCRLA, KMO, FAM167A, ZC3H12B, TIPE1, TGFBR3, CD46, ZNF235, BACE2, MARCKS, MYADM, JUNB, ATP2B4, TNF, DUSP1, MRPL51, RPL7, SOS1, HIVEP2, EEF1B2, TNNI2, AK9, PRKD3, ADD3, ATP5IF1, CALCOCO1, HIKESHI, TALDO1, NUMA1, S100A8, KCNQ1, REL, MAP3K5, DUT, ZFP62, FCMR, BICDL1, ECE1, POLR2B, ZBTB43, HEATR6, DCLK2, EIF4H, B4GALT3, CCDC141, SEC24B, GNA12, RNF10, RHBDD1, LDAH, TBC1D15, CAMKK2, SRGN, CCR7, THUMPD2, MGAT3, RBL2, SKIC8, EMSY, BET1, DHDDS, DLD, TUBD1, GPLD1, SAMHD1, ZNF408, TAP1
Column: 12859_2016_1250_MOESM5_ESM.xls-mapped_ids-input_genesymbols

Genes (259): BAK1, MAPK9, ORC5, CDC23, TNFRSF10C, CDC27, CTSK, ANAPC2, DFFB, FZR1, TNFRSF10D, TGFB1, TP53, TGFB3, IKBKG, PKMYT1, HRAS, ABL1, IKBKB, DAXX, CDKN2C, MAD2L1, TUBAL3, EIF2S1, PIK3CA, YWHAH, RBL1, TGFB2, ORC3, BCL2L1, MDM2, CUL1, EIF2AK3, CTSZ, HDAC2, HRK, ORC2, ZBTB17, STAG1, CDK4, GADD45A, CASP8, HTRA2, CASP10, AKT2, TRAF1, BCL2, PIK3R1, CHUK, ORC1, NFKB1, SPTA1, MCM4, MAP2K2, BUB3, CDK1, GADD45G, AIFM1, MAD1L1, AKT3, ACTB, CDC16, YWHAQ, DAB2IP, ANAPC10, TUBA1B, BID, CCNE1, WEE2, RAD21, PARP4, ANAPC5, MAPK10, E2F5, ANAPC11, DBF4, ACTG1, ITPR2, BCL2A1, YWHAE, CTSS, RBX1, MCM2, DIABLO, NTRK1, SMC3, CSF2RB, TTK, NGF, DDIT3, FOS, TUBA3C, MCL1, TUBA1C, CDKN1A, RELA, TUBA3E, BAD, ATM, PIK3CB, NRAS, CDC14A, RBL2, ESPL1, SPTAN1, XIAP, ATR, TFDP1, LMNB2, CCNB1, CDKN1C, IL3RA, IL3, E2F2, ITPR3, CDK7, ATF4, YWHAG, CTSV, TP53AIP1, CASP7, CDKN2B, RIPK1, PTTG2, SFN, SKP1, YWHAB, PTPN13, TNFRSF10A, ENDOG, TNFSF10, SMC1B, TRADD, CASP6, CTSO, CDC25C, CREBBP, MYC, CCNH, BAX, MCM3, CHEK2, TNFRSF1A, TUBA1A, MAPK3, CDK6, PIDD1, EP300, E2F3, BCL2L11, TUBA4A, MAD2L2, CAPN2, ANAPC13, PRKDC, FAS, CDKN2D, CASP3, CTSW, CDC7, CTSL, FASLG, CFLAR, PARP2, CCND3, ORC6, CDC45, PLK1, HDAC1, CDKN2A, CHEK1, PTTG1, PIK3CG, ERN1, TNF, BIRC2, CDC14B, CDK2, TNFRSF10B, LMNB1, MAP3K5, ANAPC7, CDC25A, CTSF, JUN, BUB1, SMC1A, CAPN1, ANAPC4, PIK3CD, SMAD3, CDC26, SEPTIN4, CCNB2, NFKBIA, CTSB, TUBA8, BBC3, CCND2, PIK3R5, YWHAZ, MCM6, RB1, ANAPC1, MCM7, E2F1, CDC6, BIRC3, CASP2, KRAS, MCM5, PARP3, SMAD2, TRAF2, AKT1, TUBA3D, STAG2, GZMB, CDC25B, ITPR1, GSK3B, CDC20, CDKN1B, CTSD, PIK3R2, PCNA, CCND1, SMAD4, WEE1, CTSH, CCNB3, BUB1B, CCNA2, CYCS, FADD, ORC4, MAPK1, GADD45B, CTSC, CCNA1, PMAIP1, LMNA, PIK3R3, SKP2, BIRC5, TFDP2, MAP3K14, E2F4, MAP2K1, PDPK1, PRF1, CASP12, MAPK8, CASP9, CCNE2, RAF1, DFFA, APAF1, PARP1
Column: 12859_2016_1250_MOESM11_ESM.xls-list-B_genes-Unnamed_1

Genes (561): GPS2, BARD1, CSNK1D, POLQ, MEAF6, IGHMBP2, PHF20, SETD1B, ZNF830, H2BC17, EPC1, BRCA1, BACH1, ELP5, EID3, USP3, USP7, ABL1, PRPF19, NONO, ASCC3, HINFP, KIF22, RAD9A, PRMT6, UHRF1, UBE2D3, NCOA6, MORF4L2, SMYD3, INIP, RRM2B, HUS1, TAF6L, FBXO6, CDC5L, KDM4D, COPS4, POLM, SUV39H2, CHEK1, POLR2I, USP45, ERCC5, SETD1A, SETD7, MRGBP, RNF111, PARPBP, ELP4, SUPT20H, APEX1, ABRAXAS1, REV3L, KDM5D, TAF9, SLX1A, ZRANB3, UBE2A, NSMCE3, ATM, PADI4, PHF8, USP22, PARP3, XPA, UCHL5, POLR2F, GTF2H2, ASH2L, CDK7, BRD8, RBX1, CHEK2, COPRS, INO80D, GEN1, WDR77, UBE2N, PARG, SPRTN, DMC1, SMARCA2, EZH2, BRCC3, XRCC3, SSRP1, EMSY, TBL1XR1, SETD3, DR1, H2BC5, KANSL3, OGT, USP43, ENY2, INO80C, UBE2B, RAD51, PTTG1, UBE2V2, RAD51B, APTX, EP400, AEBP2, WDR5, TAF12, TRIM28, POLR2G, PARP1, YEATS4, PPP5C, SUPT3H, MSH3, COPS5, POLR2H, SAP30, HMGA2, NSD2, BCCIP, PSME4, ALKBH1, NABP1, NUDT1, NPM1, UBR5, RPS3, RPA3, CREBBP, SMARCB1, JMY, RFC4, CARM1, KMT2D, RAD54L, KAT6B, SMUG1, XAB2, KDM2B, RMI1, NBN, CHAF1A, PCNA, JADE1, UIMC1, TEX15, NSMCE1, ISY1, TFPT, FANCA, PAXIP1, KAT8, KDM6B, RUVBL1, ARID4B, RBBP4, MEN1, RFWD3, POLD1, H2BC1, SUMO2, SMARCC1, ATXN7L3, KDM3A, SOX2, LIG3, RBBP8, NTHL1, UNG, GADD45A, RPS27A, ATRX, ACTR8, ACTL6B, RCHY1, TRIM25, KDM5A, COPS7B, POLK, ZNF462, CHD1L, NSD3, KDM5B, POLE2, PMS2, ACTL6A, CHAF1B, MRE11, CLSPN, SMG1, H2BC13, SMARCA4, NABP2, EEPD1, SUV39H1, RAD52, ALKBH2, RAD50, ARID4A, VCX, ZBTB32, INTS3, BTG2, TADA2A, SLX4, KDM4B, CEP164, SUPT7L, POLR2C, HCFC1, ERCC6, CETN2, ERCC3, PRDM16, TADA3, KANSL1, ZBTB1, ING3, RAD18, MSH6, SETD2, BLM, H3C1, FZR1, RPS27L, JMJD6, DOT1L, FANCG, KDM4C, FANCL, PRDM9, HMG20A, TCF7L1, PARP4, SLF2, MAPK8, HDAC1, TADA1, SLF1, TCEA1, TDG, HAT1, BABAM1, POLH, SAP30L, CDK2, CSNK1E, XRCC5, APBB1, MTOR, SMARCC2, INO80, TOPBP1, TP53BP1, HSPA1A, OGG1, POLI, SPIDR, UBE2T, RAD51D, H2BC3, H4C1, COPS8, MSL1, KMT2A, TAF5L, ERCC2, LRWD1, UBC, XRCC6, FANCM, TADA2B, CLOCK, DNMT3A, PIF1, KDM6A, H1-5, MDC1, RECQL, PPP4C, KMT2E, ASTE1, SETDB1, UBB, KDM7A, RMI2, BRCA2, RBBP7, UBE2I, RBM14, NHEJ1, HERC2, UFD1, UBA7, SGF29, KMT5A, MUTYH, CUL4B, RNF4, FANCD2, ELP2, ASF1A, RECQL5, FANCC, EPC2, USP1, AQR, REST, SAFB, TRIP12, POLR2J, OTUB1, FANCE, POLD4, SMC1A, PRKDC, ERCC6L2, MAD2L2, UVSSA, MBD4, POLR2A, NFRKB, STUB1, RDM1, BRMS1, EHMT1, H2BC26, TP53, TAF10, H3-4, BRIP1, MGMT, H2BC18, MCRS1, SUPT16H, TRRAP, BOD1L1, RNF168, HDAC2, RPAIN, VPS72, KDM1A, MSL2, PARP2, DDB1, RCOR1, ISG15, MTA3, SOX15, GPS1, POLA1, EYA1, HDAC5, MTA1, PAX3, SUMO1, PPIE, KAT7, EED, WRN, CHD4, NSMCE4A, SMYD2, SIRT1, PHF21A, CDC14B, MECOM, PALB2, MSL3, MMS19, RFC1, RPA2, UBA52, POLD2, TIMELESS, RAD17, SUDS3, RECQL4, NEIL1, MSH2, HDAC10, POLR2K, XRCC2, EXO1, KAT2A, UBE2L6, POLR2L, CHD3, PRMT1, LIG4, RPA1, TREX1, H2BC11, USP28, ARID5B, TAOK1, XPC, KMT2C, SAP18, INO80E, TAOK3, LIG1, H2BC21, BAZ1B, MBIP, HMGN1, POLR2D, DTL, KDM1B, KIN, ERCC1, SATB1, MNAT1, FANCF, XRCC4, DPY30, RNF8, SMARCA5, POLN, SIRT6, PHF2, RFC2, DMAP1, TREX2, ATRIP, RHNO1, XRCC1, CHRNA4, EP300, UVRAG, NEIL2, MPG, CDK4, TTC5, ZZZ3, SUZ12, KAT5, ELP3, ATR, NCOA1, PPP4R2, RAD23B, PNKP, ERCC8, COPS3, H2AX, RAD51C, HMG20B, MUS81, CUL4A, H2BC9, ING5, EYA3, POLR2E, RFC5, ENDOV, PRMT7, MTA2, MORF4L1, RUVBL2, NCOA2, USP10, POLG2, KANSL2, COPS7A, TDP1, TICRR, H2BC12, KDM3B, KPNA2, BRPF1, DDB2, CCND1, ATXN7, ING4, EME1, ASCC2, FANCI, NPLOC4, GTF2H3, FAAP100, POLD3, ELP6, KAT2B, UBE2W, HMGB2, ALKBH3, RAD51AP1, EHMT2, CINP, EYA2, REV1, DNA2, ELP1, SAP130, RBBP5, TBL1X, SOX1, RTEL1, PCLAF, CCNH, FOXM1, FANCB, BABAM2, FEN1, GTF2H5, H2BC14, CDK9, JAK2, ATF7IP, ACTB, NCOR1, DCLRE1C, KMT2B, ERCC4, EYA4, SHPRH, MBD3, KDM5C, GTF2H4, TIPIN, COPS2, FAAP20, PRMT5, FAN1, ATF2, MLH1, TOP3A, YEATS2, INO80B, SETDB2, HDAC8, KDM4A, RIF1, RAD1, CDK1, NSD1, POLR2B, KDM2A, SMC3, ASCC1, FAAP24, H2BC15, SUMO3, CDAN1, POLL, GTF2H1, UBE2U, MOS, HDAC3, NCOR2, VCP, POLB, COPS6, RFC3, UPF1, RAD9B, KAT6A, EME2, PIAS4, DCLRE1A
Column: 12859_2016_1250_MOESM10_ESM.xls-list-A_genes-DNA_repair_GO_0006281_Chromatin_organization_GO_0006325

Paper: PMC5020511
